Paper: PMC12134105
Gene lists read by software from the paper's tables and supplementary files (Rummagene). Names were converted to human gene symbols, whatever the organism studied; row order is not kept.

Column: 41467_2025_60326_MOESM5_ESM.xlsx-S3_1_processed_data-Gene_names
Genes (909): A1BG, A2M, AARS1, ABHD14B, ABRACL, ACAA2, ACADS, ACAT1, ACAT2, ACLY, ACO2, ACOT9, ACP1, ACSL1, ACTA1, ACTBL2, ACTG1, ACTN1, ACTN4, ACTR2, ACTR3, ADD1, ADH1B, ADH5, AFDN, AFM, AGRN, AHCY, AHCYL1, AHNAK, AHSG, AIMP2, AK1, AKR1A1, AKR1B1, AKR1C1, AKR1C2, ALAD, ALB, ALCAM, ALDH1A1, ALDH2, ALDH3A2, ALDH6A1, ALDH7A1, ALDH9A1, ALDOA, AMBP, ANK1, ANP32A, ANP32E, ANXA1, ANXA11, ANXA2, ANXA3, ANXA4, ANXA6, ANXA7, AOC3, AP1G1, AP2A1, AP2A2, AP2B1, APEX1, APOA2, APOB, APOD, APOE, APOH, APRT, AQP1, AQP3, ARF4, ARHGDIA, ARHGDIB, ARHGEF1, ARPC1B, ARPC2, ARPC5, ASS1, ATIC, ATL3, ATOX1, ATP1A1, ATP2A2, ATP5F1A, ATP5F1C, ATP5PD, ATP6V0D1, ATP6V1B2, ATP6V1G1, B2M, BAG3, BANF1, BCAM, BGN, BKGD, BLVRA, BLVRB, BNIPL, BOLA2B, BPGM, BRK1, BROX, BST1, BZW1, C1QBP, C1R, C1orf116, C3, C4A, C4BPA, C6, C7, C8A, C9, CALR, CAMK2D, CAND1, CAP1, CAPG, CAPN1, CAPN2, CAPNS1, CAPS, CAPZA1, CAPZA2, CAPZB, CASK, CAST, CAT, CAV1, CBR1, CBX1, CBX3, CCT2, CCT3, CCT4, CCT5, CCT7, CCT8, CD14, CD163, CD2AP, CD44, CD55, CD59, CD68, CD74, CD81, CD93, CD99, CDC37, CDC42, CES1, CFB, CFH, CFHR1, CFI, CFL1, CISD1, CISD2, CKB, CLIC1, CLIC2, CLIC3, CLIC4, CLIC6, CLTB, CLTC, CLU, CNBP, CNDP2, CNN1, CNN2, CNN3, CNOT12, CNP, CNPY3, COL4A1, COL4A2, COL6A1, COL6A2, COL6A3, COMMD9, COMT, COPA, COPB1, COPB2, COPE, COPG1, COPS2, COPS3, COPS7A, CORO1A, CORO1B, CORO1C, CORO7, COTL1, COX6B1, COX7C, COXFA4, CP, CPNE1, CPNE3, CPPED1, CPSF1, CRELD1, CRIP1, CRIP2, CRKL, CSE1L, CSK, CSNK2B, CSRP1, CSRP2, CSTF2, CTBS, CTNNA1, CTNNB1, CTNND1, CTSB, CTSC, CTSD, CTSG, CTSH, CTSL, CTSS, CTTN, CUTA, CYB5R1, CYB5R3, CYBB, CYC1, CYFIP1, DARS1, DBNL, DCN, DCPS, DCTN1, DCTN3, DCXR, DDAH1, DDAH2, DDB1, DDT, DDX17, DDX39B, DDX5, DECR1, DEFA3, DHRS7, DLAT, DLD, DNAAF5, DNASE2, DNM1L, DNM2, DNPEP, DPP4, DPP7, DPT, DPYSL2, DPYSL3, DSTN, DUSP3, DYNC1H1, DYNC1LI1, DYNC1LI2, DYNLL1, DYNLL2, DYNLT3, ECH1, ECHS1, ECI1, ECI2, EEF1A1, EEF1B2, EEF1D, EEF1G, EEF2, EFEMP1, EFHD2, EHD1, EHD2, EIF1, EIF2S3, EIF3D, EIF3E, EIF3K, EIF4A1, EIF4G1, EIF5A, EIF6, ELANE, ELOB, ELOC, EMD, EMILIN1, ENO1, ENO2, ENTPD1, EPB41L2, EPHX1, EPPK1, EPS15, EPX, ERH, ERO1A, ERP44, ESD, ETFA, ETFB, ETHE1, EXOC2, EZR, F11R, F12, F2, F8A3, FABP5, FAF2, FARP1, FARSB, FASN, FBLN2, FBN1, FBP1, FERMT3, FGA, FGB, FGG, FHL1, FIS1, FKBP1A, FLII, FLNA, FLNB, FLOT2, FN1, FOLR1, FOLR2, FSCN1, FTH1, FTL, FUBP1, G6PD, GALE, GALK1, GAPDH, GARS1, GBE1, GBP1, GC, GCHFR, GCLM, GDI1, GDI2, GGT5, GIMAP1, GIMAP4, GLG1, GLIPR2, GLO1, GLOD4, GLS, GLUD1, GLUL, GMPPB, GNA11, GNAI2, GNAS, GNB1, GNB2, GNB4, GNPDA1, GORASP2, GOT2, GPD1L, GPD2, GPI, GPX1, GPX4, GRB2, GRHPR, GSN, GSR, GSTK1, GSTM2, GSTM3, GSTO1, GSTP1, GSTT1, H3-3B, H3C12, H3C13, H6PD, HADHA, HADHB, HAGH, HBA1, HBB, HBD, HBG1, HCLS1, HEXB, HIBADH, HINT1, HINT2, HK1, HK3, HLA-B, HLA-C, HLA-DPA1, HLA-DQA2, HLA-DRA, HLA-DRB1, HLA-DRB3, HMGB1, HMGCL, HNMT, HNRNPA1, HNRNPA2B1, HNRNPA3, HNRNPD, HNRNPDL, HNRNPF, HNRNPH1, HNRNPH2, HNRNPK, HNRNPL, HNRNPU, HNRNPUL1, HOPX, HP, HPRT1, HPX, HRG, HSD17B10, HSD17B12, HSD17B4, HSDL2, HSP90AA1, HSP90AB1, HSP90B1, HSPA1A, HSPA4, HSPA8, HSPA9, HSPD1, HSPG2, HYOU1, IDH1, IDH2, IFI30, IGLL5, ILF3, ILK, IMPDH2, INF2, IPO5, IPO7, IQGAP1, IRX2, ISOC2, ISYNA1, ITGA1, ITGB1, ITGB2, ITIH4, JCHAIN, JUP, KCTD12, KHSRP, KIF5B, KLKB1, KNG1, KPNA3, KPNB1, KRT10, KTN1, LAMA5, LAMB2, LAMC1, LAMP1, LAMTOR2, LANCL1, LAP3, LCP1, LDHA, LDHB, LGALS1, LGMN, LIMCH1, LIMS1, LMAN2, LMCD1, LMNA, LMNB1, LMNB2, LOC102724023, LPCAT1, LPP, LRRC47, LRRC59, LRRFIP1, LTA4H, LTBP2, LTF, LUM, LYPLA1, LYPLA2, LYZ, MACROH2A1, MANF, MAOA, MAP4, MAPK1, MAPRE1, MATR3, MBNL1, MCCC1, MDH1, MDH2, METAP1, MFAP4, MGST1, MGST3, MIF, MMS19, MPO, MPP1, MPST, MSN, MTARC2, MTPN, MVP, MX1, MYH10, MYH11, MYH14, MYH8, MYH9, MYL12B, MYL6, MYL9, MYO1B, MYO1C, MYOF, MZB1, NAE1, NAGK, NANS, NAP1L1, NAPA, NAPRT, NAPSA, NARS1, NCKAP1, NDRG1, NDUFA5, NDUFAB1, NDUFV1, NIBAN2, NIT2, NME2, NONO, NOP56, NPC2, NPL, NSF, NUDCD2, NUTF2, OGDH, OGN, OPA1, ORM1, OSBPL8, OSTC, OSTF1, PA2G4, PABPC1, PACSIN2, PAFAH1B2, PAFAH1B3, PAICS, PAIP1, PAK2, PARK7, PARP9, PCBP1, PCBP2, PCK2, PCMT1, PCYOX1, PDCD6IP, PDHA1, PDIA3, PDLIM1, PDLIM2, PDLIM5, PDXK, PEA15, PEBP1, PEF1, PEX19, PFAS, PFKL, PFN1, PGAM1, PGD, PGK1, PGLS, PGLYRP2, PGM1, PGM2, PGRMC1, PHB1, PHGDH, PIGR, PIN1, PIP4K2C, PITRM1, PKM, PLEC, PLG, PLIN3, PLRG1, PLS3, PML, PMM2, PMPCB, POSTN, POTEF, PPA1, PPBP, PPIA, PPIB, PPL, PPP1CA, PPP1CB, PPP2CA, PPP2R1A, PPP6C, PPT1, PRDX1, PRDX2, PRDX3, PRDX5, PRDX6, PRELP, PREP, PRG3, PRKAR2A, PRKCSH, PRPF19, PRPF8, PSAP, PSMA1, PSMA3, PSMA4, PSMA5, PSMA6, PSMD10, PSMD2, PSMD4, PSMD5, PSMD9, PSME1, PSME2, PTGES3, PTRHD1, PXN, PYGB, QPRT, RAB21, RAB35, RAB7A, RAC2, RACK1, RANBP1, RAP1B, RAP2B, RBBP4, RBM14, RBM39, RBP4, REEP5, RHOA, RHOC, RNASE2, RNASE3, RNH1, RNPEP, RO60, RPA2, RPE, RPL10, RPL12, RPL14, RPL18, RPL18A, RPL22, RPL23, RPL27A, RPL3, RPL30, RPL32, RPL4, RPL5, RPL7, RPL7A, RPLP0, RPN1, RPS11, RPS12, RPS14, RPS2, RPS21, RPS28, RPS3, RPS3A, RPS4X, RPS5, RPS6, RPS8, RPSA, RRBP1, RTCB, RTN4, S100A10, S100A11, S100A6, S100A8, S100P, SAMHD1, SAR1A, SARS1, SART3, SCCPDH, SCP2, SDHA, SDHB, SEC13, SEC23A, SEC23B, SEC31A, SEC61A1, SELENBP1, SEPTIN11, SEPTIN2, SEPTIN7, SEPTIN9, SERPINA1, SERPINA3, SERPINA6, SERPINB6, SERPINB9, SERPINC1, SERPINF1, SERPINF2, SERPING1, SF3B1, SF3B5, SFN, SFPQ, SFTPA2, SFTPB, SGTA, SH3GL1, SKP1, SLC12A6, SLC25A24, SLC25A3, SLC25A5, SLC25A6, SLC34A2, SLC4A1, SMC1A, SNAP23, SND1, SNRNP200, SNRPD2, SNRPE, SNRPG, SNU13, SNX1, SNX12, SNX3, SNX30, SNX5, SNX6, SOD1, SOD2, SPON1, SPTA1, SPTAN1, SPTB, SPTBN1, SQOR, SRP9, SRSF1, SRSF6, SSB, ST13, STING1, STIP1, STK24, STOM, STOML2, STRAP, STX7, SURF4, SUSD2, SYNCRIP, TACSTD2, TAGLN, TAGLN2, TALDO1, TARDBP, TBCB, TBXAS1, TCP1, TES, TF, TFAP2C, TGFBI, TGM2, TIGAR, TIMP3, TINAGL1, TKT, TLN1, TMED7, TMED9, TMPO, TMT1A, TNPO1, TNPO2, TOMM70, TP53I3, TPI1, TPM1, TPM2, TPM3, TPM4, TPP1, TPRKB, TPSB2, TPT1, TRIM21, TRIM25, TUBA1C, TUBA4A, TUBB, TUBB2B, TUFM, TWF2, TXN, TXNDC17, TXNDC5, TYMP, UBA1, UBA7, UBE2D3, UBE2I, UBE2L3, UBE2M, UBE2N, UBR4, UFC1, UQCRC1, UQCRC2, UQCRH, UROD, USO1, USP14, USP5, USP7, VAPA, VAPB, VAT1, VBP1, VCL, VCP, VDAC1, VDAC2, VIM, VPS28, VPS35, VPS4B, VTN, VWF, WARS1, WASF2, WDR1, XPO1, XPO5, XPO7, XRCC5, YARS1, YWHAB, YWHAE, YWHAG, YWHAH, YWHAQ, YWHAZ, ZDHHC6, ZYX

Column: 41467_2025_60326_MOESM9_ESM.xlsx-S7_2_MG_H1_directed-Gene
Genes (1240): A3GALT2, AACS, AADAC, AARS2, ABCA3, ABCA7, ABCB1, ABCB10, ABCB7, ABCC2, ABCC4, ABCC5, ABCC6, ABHD17B, ABR, ABTB2, ACADM, ACLY, ACOT9, ACSL1, ACSL5, ACSS3, ACTBL2, ACTG1, ACTL6A, ACTN3, ACTN4, ADAMTSL4, ADGRE2, ADPGK, AFG2A, AFG3L2, AGL, AHNAK, AIFM1, AIP, AK8, AKAP13, AKAP8L, AKAP9, AKR1A1, AKT3, ALB, ALDH3B1, ALPG, ALPL, AMOT, AMOTL2, ANAPC1, ANGEL2, ANK2, ANK3, ANKRD17, ANKRD27, ANKRD36C, ANKRD54, ANO1, ANP32B, ANXA6, AOX1, AP1G2, AP5Z1, APOB, APOBR, APOOL, APP, AQR, ARAP3, ARG1, ARHGAP15, ARHGAP21, ARHGAP30, ARHGAP32, ARHGAP44, ARHGEF10, ARHGEF17, ARHGEF40, ARHGEF5, ARIH2, ARL6IP4, ARL6IP6, ARMC8, ARVCF, ASB6, ASB9, ATAD2, ATAT1, ATF1, ATP10B, ATP11B, ATP1A3, ATP2C2, ATP5F1A, ATP6V0A4, ATP8B1, ATPAF1, ATXN2L, ATXN7L3B, AURKB, AVIL, B3GALT6, BAIAP2, BAX, BAZ2B, BCAM, BCL11B, BGLAP, BHMT, BLOC1S3, BLOC1S4, BLVRB, BOP1, BRD9, BRI3BP, BTK, C1QTNF8, C1orf198, C2CD2L, C5, C6orf132, C9orf78, CA3, CACYBP, CADPS2, CAMSAP3, CAND1, CAPN1, CAPN7, CAPNS1, CARD6, CARS2, CASK, CAST, CASZ1, CAT, CAVIN2, CAVIN3, CBLC, CBX4, CBX8, CCDC102A, CCDC13, CCDC149, CCDC181, CCDC186, CCDC74A, CCDC85C, CCDC88C, CCDC9, CCHCR1, CCL21, CCNB1, CCNL1, CCT4, CD163, CD163L1, CD2AP, CDC20, CDC42BPA, CDC42BPB, CDC42EP1, CDC5L, CDC7, CDH3, CDK12, CDK13, CDK5RAP2, CDR2, CDR2L, CEL, CELSR2, CEMIP, CEMIP2, CENPF, CENPV, CEP135, CEP170, CEP170B, CEP250, CEP290, CEP350, CEP41, CEP55, CFAP157, CFAP276, CFAP43, CFAP52, CFAP53, CFAP77, CFDP1, CGGBP1, CGN, CGNL1, CHD2, CHD3, CHD4, CHD8, CHFR, CHGA, CHMP4C, CHN1, CHST13, CHST5, CHST7, CHTF18, CILP, CILP2, CIT, CKM, CLASP1, CLCN2, CLEC11A, CLIC6, CLMN, CLPSL1, CLTC, CLUH, CMPK2, CNDP1, CNOT1, CNOT3, CNOT6L, CNP, CNTNAP2, COASY, COG5, COL18A1, COL1A1, COL1A2, COL22A1, COL2A1, COL4A4, COL4A6, COL5A3, COL6A2, COL6A5, COL7A1, COMTD1, COPE, COPRS, CORO1A, CORO2A, CORO7, COX7A1, CPOX, CPS1, CRABP1, CRLF1, CRMP1, CROCC2, CRTAC1, CRYBG1, CRYBG3, CSDE1, CSE1L, CSNK1D, CSPG4, CSTF3, CTDP1, CTIF, CTNNA1, CTSB, CTSZ, CTTN, CUEDC1, CUL1, CUL4A, CXCL17, CXorf38, CYP2C8, DAAM1, DAPK1, DBR1, DCAF6, DCHS1, DCTN1, DCTPP1, DDHD2, DDX39B, DDX54, DDX55, DDX6, DECR2, DENND1A, DERL1, DGKZ, DHX16, DHX33, DHX58, DIAPH2, DIDO1, DIP2C, DIS3, DIS3L2, DLG3, DLGAP1, DLL3, DMAC2L, DMD, DMXL2, DNAH10, DNAH11, DNAH2, DNAH5, DNAH6, DNAH8, DNAH9, DNAI7, DNAJC2, DNAJC8, DNM1, DNM1L, DNM2, DNMBP, DNPEP, DNPH1, DOCK10, DOCK11, DOCK2, DOCK4, DOCK5, DOCK6, DOCK7, DOCK8, DOCK9, DPH1, DPP4, DRC2, DRC9, DSCAM, DSCAML1, DSP, DST, DUOX1, DUSP8, DYNC1H1, DYRK1A, DYSF, ECHDC3, ECT2, EDC4, EDEM3, EED, EEF1D, EEF2K, EGFL7, EGLN1, EHBP1L1, EHD1, EHD2, EIF2B4, EIF3G, EIF4B, EIF5A, ELFN2, ENAH, ENDOG, ENG, ENO1, ENO3, ENPP1, EPHA4, EPPK1, EPS8, EPS8L2, ERAP1, ERC1, ERICH3, ERMP1, ESF1, ESPN, ESRRA, ESYT1, EVPL, EXOC6B, EXOC7, EXPH5, EXT1, EZHIP, F12, F13B, F8A1, FABP5, FAM107B, FAM110C, FAM120A, FAM76B, FAM89B, FARP1, FAS, FAT1, FBLN2, FBN1, FBP2, FBXO11, FBXO44, FBXO7, FBXW11, FCGBP, FCHSD1, FCN1, FDFT1, FECH, FER, FES, FGA, FGD5, FGD6, FGF2, FGFR1, FGFR1OP2, FGFR2, FHAD1, FHL1, FIS1, FKBP14, FKBP4, FKBP8, FKBPL, FLCN, FLG2, FLNA, FLNB, FMNL1, FMNL2, FMO3, FN3K, FN3KRP, FNBP1L, FNBP4, FNDC3B, FOLR2, FRAS1, FRK, FRMD4A, FRMD6, FRY, FRYL, FSD1L, FST, FTCD, FTO, FUT2, FYN, G3BP2, GAA, GAB2, GAL3ST4, GALM, GALNT10, GAPVD1, GARRE1, GARS1, GATB, GCDH, GCN1, GDA, GEMIN5, GEMIN8, GFAP, GFPT1, GGNBP2, GIGYF2, GLB1, GLB1L, GLCE, GLI2, GLRX5, GLS2, GLT8D1, GMPPA, GNA13, GNAO1, GOLGA4, GPAM, GPD1L, GPLD1, GPNMB, GPR153, GPR183, GRK2, GRPEL1, GTF2F1, GTF2H1, GTF2I, GTF3C1, GTF3C6, GTPBP4, H1-0, H2AC18, H3C1, H3Y1, H4C1, HACL2, HAPLN1, HAPLN3, HARS2, HAUS5, HAX1, HBA2, HBB, HBD, HBQ1, HCFC1, HDAC10, HDHD5, HEATR3, HECA, HEG1, HERC1, HERC4, HEXA, HGS, HIP1, HK1, HK2, HK3, HLA-DOB, HMGN1, HMOX1, HNRNPL, HOOK1, HOXA5, HPS1, HPS5, HPS6, HS3ST1, HSD17B2, HSP90AB1, HSPA12B, HSPA1A, HSPA4L, HSPD1, HTT, IDUA, IFI30, IFT172, IFT52, IFT54, IGF1R, IL16, IL36G, ILKAP, INPP4B, INPP5K, INSR, INTS1, IRAG2, IRF2BP1, IRF3, IRF9, IRGQ, IRS1, ITCH, ITGA1, ITGA3, ITGAE, ITGAM, ITGAV, ITPKA, ITPKB, ITPR1, ITPR3, ITSN1, ITSN2, JAG1, JOSD2, JPH1, JPH2, KANK3, KAT6A, KBTBD2, KCNJ5, KCTD5, KCTD9, KDM1B, KDM4B, KDM5C, KDM6A, KEAP1, KHDRBS1, KIAA1671, KIF13B, KIF16B, KIF1A, KIF1B, KIF22, KIF3B, KIF5B, KIT, KIZ, KLHL41, KLRG2, KMT2A, KNG1, KPNA6, KRT36, KRT6A, KRT7, KRT72, KRT77, KRT78, KRT8, KSR1, L3MBTL4, LAMA2, LAMA3, LAMA5, LAMB2, LAMB3, LAMB4, LAMC3, LARP7, LCP1, LDLR, LENG8, LIG3, LIMS2, LIN7A, LLGL2, LMOD1, LMTK3, LNPEP, LNX2, LOX, LPAR2, LPXN, LRCH3, LRCH4, LRIG3, LRPPRC, LRRC15, LRRC42, LRRC8A, LRRC8E, LRWD1, LSM14A, LSM6, LTA4H, LTB4R, LTBP2, LTBP3, LTBP4, LUZP1, LY6D, LZTS2, MAN2A2, MANF, MAP1A, MAP1S, MAP2K1, MAP3K5, MAP3K6, MAP4, MAP7D1, MAP7D2, MAPK14, MAST4, MATK, MATN1, MBOAT7, MCCC1, MCF2L, MCM7, MCU, MCUR1, MDC1, MED1, MED15, MED24, MEFV, MELTF, MET, METTL14, MFNG, MIA2, MICAL2, MICU1, MIMS1, MIPEP, MISP, MKI67, MLKL, MMP15, MMP25, MMP28, MNS1, MOCS1, MON1B, MON2, MORC2, MPC2, MPRIP, MPZ, MRC1, MRM3, MRPL37, MRPS25, MRPS27, MRRF, MSH3, MSLN, MTA1, MTA2, MTCL1, MTCL3, MTIF2, MTM1, MTUS1, MUC5AC, MUC5B, MVD, MVK, MYBPC1, MYCBP2, MYEF2, MYH14, MYH9, MYL2, MYLK, MYO10, MYO15B, MYO18A, MYO5C, NAA15, NAPA, NAV2, NAXE, NBEAL1, NBEAL2, NCAM2, NCAPD3, NCAPH, NCEH1, NCKAP5L, NCOA3, NCOA5, NCOA7, NCOR2, NDC80, NDE1, NDEL1, NDUFAF5, NDUFB11, NDUFS2, NEFL, NELFA, NF1, NFKB1, NFX1, NHSL1, NHSL2, NKAP, NLE1, NLN, NLRX1, NOAZFP, NOC3L, NOL10, NOL11, NOL4L, NOP14, NOTCH3, NPEPPS, NPNT, NPTX2, NR2F2, NRDE2, NRGN, NRM, NSD3, NSUN2, NUP214, NYNRIN, OAS3, OCIAD2, ODAD2, ODAD4, ODF2, OGA, OSCP1, P3H3, PADI1, PAFAH2, PALLD, PALS1, PALS2, PAN3, PANK2, PAPPA2, PARD6G, PAWR, PAXIP1, PCBD2, PCID2, PCIF1, PCNA, PCSK1N, PDE4DIP, PDGFRB, PDSS1, PDZRN3, PEX10, PFN2, PGAM5, PGGT1B, PGP, PHACTR2, PHEX, PHF21A, PHF3, PHLDB1, PHLDB2, PI4KA, PIGO, PIK3C2B, PITRM1, PKP4, PLB1, PLCB4, PLCG2, PLEC, PLEKHA2, PLEKHA5, PLEKHA6, PLEKHG3, PLEKHG4B, PLOD3, PLP2, PLXNA2, PLXNB2, PLXND1, PMPCA, PMS2, PNN, POLE, POLE4, POLR1A, POLR3E, POM121C, PPCS, PPIE, PPIL1, PPME1, PPP1R12C, PPP1R13L, PPP1R21, PPP1R9A, PPP2R5C, PPP2R5E, PRAM1, PREX1, PRG4, PRKACB, PRKD2, PRKDC, PRORP, PROZ, PRPF31, PRPF4, PRPH, PRPSAP1, PRR36, PRR5, PRRC2A, PRRC2B, PRRC2C, PRSS57, PSIP1, PSMA1, PSMA5, PSMA6, PSMA7, PSMC1, PSMD1, PSMD6, PSPH, PTAR1, PTPN13, PTPN18, PTPRF, PTPRG, PTPRH, PTPRM, PTPRS, PTRH1, PXMP4, PYCR3, QTRT2, RAB1A, RAB2A, RAB34, RABEP2, RABL6, RAD50, RALGAPA2, RALGAPB, RALY, RAN, RANBP2, RANBP9, RANGAP1, RAPH1, RASAL1, RASAL3, RASSF5, RB1CC1, RBM12, RBM39, RBM6, RBP4, RCCD1, RCSD1, RDH13, RELB, RELCH, REPS2, RFC4, RHBDD2, RIGI, RIOX2, RMC1, RMND5A, RNASEH2C, RNF40, ROBO1, ROCK2, RP1, RPH3AL, RPL13, RPL13A, RPL26, RPL31, RPL4, RPL7L1, RPN2, RPP38, RPS3, RPS6KA6, RPTOR, RRAGC, RRAS, RRM1, RRM2B, RRP12, RRP15, RSBN1L, RSPH1, RSPRY1, RSRC1, RSRC2, RTKN2, RUNX1, RUNX3, SAC3D1, SACK1C, SACK1F, SACK1H, SAFB, SAFB2, SAMD9L, SAMM50, SARS1, SAXO4, SBF1, SBF2, SCAF1, SCN5A, SCN7A, SDCCAG8, SDF4, SDHA, SDK2, SEC16A, SEL1L, SELENOO, SENP5, SERF2, SERPINA1, SESTD1, SETDB1, SETMAR, SETX, SF3A2, SFTPA2, SFXN5, SH3BP2, SH3GLB1, SH3PXD2A, SH3PXD2B, SH3RF1, SHANK3, SHMT2, SHROOM1, SHROOM2, SHROOM3, SIK3, SIPA1, SIPA1L1, SIPA1L3, SIRT3, SIX2, SKIC2, SKIC3, SLAMF6, SLC12A6, SLC16A10, SLC16A3, SLC16A7, SLC25A10, SLC25A19, SLC35A1, SLC39A10, SLC3A1, SLC4A1, SLC4A4, SLC75A1, SLC7A4, SLC9A6, SLFN11, SLFN14, SLTM, SMAP1, SMARCA1, SMARCA4, SMARCA5, SMARCAL1, SMARCD1, SMC5, SMC6, SMCHD1, SMG1, SMIM12, SMYD2, SNRPN, SNU13, SNW1, SNX18, SNX9, SORCS2, SOX10, SP100, SPATA13, SPATS2, SPATS2L, SPC25, SPECC1L, SPG7, SPINT2, SPIRE2, SPNS1, SPTAN1, SPTBN1, SRA1, SRCAP, SRCIN1, SRGAP3, SRPK1, SRRM2, SRSF10, SSC5D, STAB1, STAB2, STAG1, STK11IP, STOM, STRADB, STRBP, STRN4, STX10, SUGP2, SUOX, SUPT6H, SYNE1, SYNJ2, SYNM, SYTL2, TACC2, TANC1, TANC2, TAOK1, TAOK3, TAP2, TAPT1, TARBP2, TARS2, TARS3, TBC1D5, TBC1D9B, TBCD, TBX15, TC2N, TCF20, TCHH, TCIRG1, TCN1, TEKT3, TEKT4, TENM2, TENT4B, TENT5C, TFPI, TGFBI, TGFBR1, TGFBR2, THG1L, THOC2, THUMPD1, TIMM44, TIPE3, TJP2, TJP3, TK2, TLN1, TLR2, TMEM11, TMEM181, TMEM214, TMEM231, TMF1, TMPO, TNFAIP2, TNIP2, TNK1, TNRC18, TNXB, TP53BP1, TPBG, TPM1, TPR, TRANK1, TRAPPC8, TRIAP1, TRIM16, TRIM27, TRIM32, TRIP10, TRIP12, TRIP13, TRMT61B, TRNAU1AP, TRPM4, TRPS1, TRPV2, TRPV4, TRRAP, TSLIG3C, TSPYL1, TTC13, TTC17, TTC39A, TUBG1, TUBGCP3, TUT4, TYW3, U2SURP, UAP1, UBA52, UBE2M, UBN1, UBQLN4, UBR1, UBR5, UBXN1, UBXN11, UBXN6, UGGT2, UGT2A3, ULK1, UNC13A, UNC13D, UNC45B, UPP1, URGCP, USP19, USP25, USP30, USP4, USP40, USP7, UTRN, VANGL1, VARS1, VARS2, VASN, VCAN, VIM, VMA12, VPS13A, VPS13D, VPS18, VPS28, VPS50, VPS51, VSIR, VWA5B2, WASF3, WDFY4, WDR35, WDR36, WDR44, WDR45B, WDR74, WDR91, WEE1, WFS1, WIPF2, WNK2, WNT2, WNT9A, WRNIP1, WWC3, XAB2, XDH, XG, XIAP, XIRP1, XPO5, XRN1, YBX3, YLPM1, ZC3H13, ZC3H18, ZC3HAV1, ZCCHC3, ZFYVE26, ZG16, ZMYM4, ZNF148, ZNF185, ZNF460, ZNF532, ZNF541, ZNF574, ZNF598, ZNF638, ZNF644, ZNFX1, ZNHIT2, ZZZ3

Column: 41467_2025_60326_MOESM12_ESM.pdf-0-Unnamed_0
Genes (30): ACAP1, AOAH, BANK1, CD2, CD22, CD247, CD37, CD3D, CD3E, CD3G, CD40, CD5, CD6, CD72, CD74, CD79B, CD8A, CD96, CLEC2B, CORO1A, CTSW, CYTIP, EMB, ETS1, EVI2B, EVL, FYN, GIMAP4, GIMAP7, GLIPR1

Column: 41467_2025_60326_MOESM12_ESM.pdf-1-GSTK1
Genes (46): GZMA, GZMB, GZMH, GZMK, GZMM, HLA-A, HLA-DMB, HVCN1, IKZF3, IL4R, IRF8, ITGB2, ITGB7, LAPTM5, LCK, LIMD2, LSP1, LY86, MATK, MS4A1, NR3C1, OPTN, PLAAT4, PRF1, PRKCB, PRKCH, PSTPIP1, PTPN22, PTPRC, PTPRCAP, PYHIN1, RASAL3, RCSD1, SELL, SEPTIN1, SH2D1A, SH2D2A, SLA2, SPOCK2, STING1, STK17A, TBX21, TCL1A, TRAT1, TUBA4A, ZFP36L2

Column: 41467_2025_60326_MOESM12_ESM.pdf-2-Unnamed_0; 41467_2025_60326_MOESM12_ESM.pdf-3-Unnamed_0; 41467_2025_60326_MOESM12_ESM.pdf-4-Unnamed_0
Genes (6): GAPDH, GLO1, HAGH, HK2, LDHA, LDHD

Column: 41467_2025_60326_MOESM12_ESM.pdf-5-Unnamed_0
Genes (25): AKR1B10, CAT, CUL3, FTH1, G6PD, GCLC, GCLM, GPX2, GSS, GSTA1, GSTM1, GSTM2, GSTM3, GSTP1, HMOX1, IDH1, KEAP1, ME1, NQO1, PGD, SOD1, SOD2, SRXN1, TXN, TXNRD1

Column: 41467_2025_60326_MOESM13_ESM.xlsx-Fig_1c-Original_data_source_Suppl_Table_S2
Genes (5): EPX, MPO, SOD1, SOD2, SOD3

Column: 41467_2025_60326_MOESM13_ESM.xlsx-Fig_4e-Source
Genes (9): GAPDH, GLO1, HAGH, HK2, LDHA, LDHD, P4HA1, PLOD2, SLC2A1

Column: 41467_2025_60326_MOESM13_ESM.xlsx-Fig_S2d-Source
Genes (9): ACO2, FH, IDH1, IDH2, MDH2, OGDH, PC, SDHA, SUCLG2
